Paper: PMC6834391 (part 1 of 2)
Source: Rummagene, which extracts columns of genes from supplementary tables. Genes are given as human symbols even where the study used another organism, and not in the table's order.

Column: aay4624_Dataset_S1.xlsx-Supplementary_data_S1-Gene_Symbol
Caption: Dataset S1
Genes (1869): RAB34 PIK3R4 PBK ACACB SAP18 PKM YWHAG DDX46 TPP2 TBK1 ATP6V1A PEF1 CDK5RAP1 RAB13 RPL31 FLOT2 MRPL22 SCO2 PTPN23 NSDHL AIP CDCA2 NIBAN2 EEF1E1 PRMT3 YBX3 ELOB ARF3 COX4I1 FSIP1 NUP62 HNRNPC AP3S1 PC SLC25A13 NASP CBX5 PTDSS1 SETD2 PSMC2 CYC1 SH3PXD2B CLCC1 SMARCA4 DAB2 FAM120A DDX17 AIMP2 PRR11 TIPRL RBM8A CCDC150 RRM2 XPO5 HINT1 SHMT2 RABEP1 CIAPIN1 CYB5R1 PLEKHG2 ECPAS ARHGAP11A CNN2 PAFAH1B1 AK1 RAD21 PTPN12 API5 SLC7A5 GNAI2 MAP7D1 LPCAT1 UBE2I ARGLU1 UBAP2L RUFY1 ITPRIP EEF1B2 GTPBP4 COTL1 NT5C3A EPS15 TSR1 RUVBL2 RPS11 TECR UBXN1 PFKP SMC4 CAST SLC7A6 PLOD3 ABCB7 PAWR CRIP2 TUBA1C PPP3CA PSAT1 PSMA7 CCT8 PA2G4 MTPAP NCAPH SF3B5 SNRNP27 COPG1 COBL RACK1 POLD2 KCTD10 PSMD2 PRPSAP1 USP5 TRAP1 PRKDC VARS1 USP10 ST13 DNAJA1 RANBP1 DDX3X RPS16 CSTF2T TACC1 CAPZB RTN4 KIF21A EIF3C HSP90AA1 SUGT1 NDUFA8 KRT10 RIF1 RABGAP1 COX6B1 HSD17B10 ABCD3 SEC24A TRIM27 COMMD4 HNRNPDL SPTBN1 SUZ12 LAP3 EIF2A AARS1 ADRM1 ACBD3 PALM2AKAP2 GRPEL1 ATXN2L DYNC1LI1 TPT1 CISD2 TACC3 RHOA PSMD1 PLIN3 ABCF1 MLF2 MT-CO2 SRRM2 PHF3 HMMR GAK TLN1 UAP1 SLC25A10 AP3M2 SRI CACYBP TOMM70 ATP6V1E1 PCM1 APH1A HNRNPH2 PDCD5 TMEM165 RPN1 TOMM34 UBAP2 ARPC1B HNRNPH3 MTX2 RBM15 SLC25A3 ERLIN1 SLC25A1 SURF6 TRIP11 GPI FASTKD5 AFG3L2 STRAP RAB5A TIMM44 CLPB ARHGAP39 NOL8 CDC37 PLK1 GSTO1 CTTN EIF3F HNRNPF ATRX SNX3 HECTD1 KLC1 EIF2S1 RAP1B ASS1 CCT2 RANBP2 POLR2A PFDN6 BSG FAF2 CSNK1E SNU13 MIDEAS ZNF598 CAND1 MCMBP EGFR GFM1 MYBBP1A AP3D1 TUBB6 SRPK1 RAB1B MTMR4 LIN7C POLD1 RPAP3 MRPS27 POLR1E RPS3 DHCR24 POLR2L CORO1C G3BP2 LDHA NRDC MAPRE1 FBL SF3B2 ACAT1 KIFC1 LARP7 SUN1 SOAT1 OGT GTF2I ZNF207 CPNE1 NUP160 H3C1 DEK OGA STAM2 SSR4 BAG2 ACTR3 RPL18A EXOSC10 WDR77 CD2AP DNAJC7 PARP1 M6PR SND1 RAB10 LIMD1 FARP2 FUBP3 MAVS HADH UBXN4 ARHGAP21 AZI2 TRIP6 VPS29 HBS1L MTREX TXNDC12 FLOT1 RAD50 KAT7 SETX TMPO NME2 PPP2R5D PWP2 CKAP4 BOLA2 BCLAF1 SCCPDH VAPB HADHB KDM3B MFF ACIN1 LSM14A KRT14 YWHAZ ACO2 WRNIP1 MYO9B AP1M1 NCBP2 COPS2 FADS1 TUFM DIAPH3 KIF5B RPS13 PLEC MYH9 EIF4A3 INTS10 NPLOC4 NUP188 USP7 MRPL24 DDX24 HARS2 SPART PSMD3 HERC2 AARS2 RAB32 PSMD4 SYNGR2 PPAT RRAS CRTAP CC2D1A LETM1 SKIC2 NSA2 LLPH ACTB CCAR2 PRPS1L1 RPL39 GLS MAGED2 MTA2 SPAG5 CHCHD3 PTBP1 SLC25A12 MRPS28 PFDN5 ARMC1 RPS5 RAB9A SRM POLR2F CPT1A SENP3 BET1 KIF26B GAPDH SRSF7 CALCOCO2 KIF14 ACTR1A MSH2 EZR RNF31 KARS1 KLC2 CASK ARPC4 CAMK2D PGRMC1 RPS21 TFCP2 GMPS PRMT1 ELOVL1 RAB29 VCP ACTN4 COPE CAPRIN1 HSD17B12 EIF4A1 COX5A RPS27 FUS NUP98 GTF3C1 ATG101 FAF1 PSMA6 TRIP13 SPTBN2 FHL2 SIK2 RMDN3 DHCR7 PRDX3 RPL5 GCLM EIF5B BCL2L13 EPS15L1 AUP1 U2AF2 CYP51A1 NUP58 ASPH ZNF512B LONP1 HACL2 CNOT1 UBA6 RAB2A NHS H4C1 PHF5A NES MCCC2 ZNRD2 CPVL SACM1L FEN1 APC HMGA1 RPL23 SNX6 VPS35 LDHB IKBKG PSME3 SEC61A1 SLC7A11 PPP1R12A GPHN OSBPL9 FTSJ3 ZFYVE16 HNRNPR SUPT5H PSMD13 CCNT1 OSBP NAT10 DLG5 ATP5PO COPB1 FXR1 RPS3A CSRP2 HACD3 VPS33B RPN2 TOP2A RBM25 ATP5F1D SMARCC1 SPCS3 RPS27L HADHA NME1 EIF3K RPL9 DHX15 COX7B MKI67 BPTF SNTB2 SAMM50 MRPL13 TRMT112 ZFR AAR2 CAMSAP2 CLUH ITGB1 PPP2CA ERAL1 PSMA1 ANKFY1 ADSS2 RHBDD2 TBC1D15 ELP1 PHB2 FERMT2 TXN RPL24 ESYT2 PRRC2C YIPF5 FSCN1 KIF13B SLC25A46 CDC20 MRPL37 COPS4 PGK1 IQGAP1 CALD1 IPO9 SLC39A14 PSMA5 MAD2L1 PSMB1 RBM5 MAP2K3 CERS2 HSPA8 XRCC5 LMO7 TMED9 SLC25A11 NAP1L4 TANC2 MTA1 RALY CARS1 DHX30 FKBP15 SYNJ2BP RPL23A ATP6V1G1 TSLIG3B TBL2 VPS28 KLHL20 SMC1A PPP1CA DHFR MIA3 CAV1 PCBP2 NDUFA9 GCN1 RPS6KA1 VDAC1 TUBG1 USP24 POLR2C ANXA5 SSR3 SLC3A2 POLDIP2 SEC61B ANXA6 PGRMC2 P4HB CYCS MSN UCHL5 TANC1 PPP2R2A KRT2 FAU TOMM40 DNM3 TOP1 LAS1L RPA1 EXOSC1 PAK2 MCM5 NDUFS1 GRSF1 OTUB1 PSMC3 SYNPO PSMD11 RPL36A RFC3 SPTLC2 UGDH SPAG9 ARF6 ABCE1 PLAA ADAR PLEKHA5 RRAS2 ATP5F1B GNPDA1 RB1CC1 JUP PRPF8 RRP1B MTCH1 MLKL TUBB2A DIS3 MCM2 AGPAT5 CDH2 LIMCH1 TCAF1 POLR2E PRORP DLAT SRSF4 MRPL39 HSPA4L PRDX5 UTP6 KRT1 NDC1 CPSF1 XPO7 TP53BP2 HGS LARP4 RBM28 UPF2 PSMA4 H2BC18 PTPN1 ARFGAP1 AASDHPPT NDUFB11 SLK CCT6A PLS3 USO1 DDX50 TJP1 HNRNPD KIDINS220 SMARCD1 EIF3I GATAD2B PDLIM5 CSNK1A1 DLST NAMPT SEC24B CERS5 WAPL ALYREF UGP2 RAB11B CAVIN1 ARIH2 HNRNPL XRCC6 VCL HEXIM1 HSP90AB1 SCRIB BST2 PDCD6 PFAS WDR75 CDC34 SF3B3 NOLC1 HSPD1 MRPL9 RPS19 CNOT12 PPP1R18 IGF2R KDM1A NUP93 CLTA EIF2S3 AIFM1 CPS1 SHKBP1 PRRC2B SLC35E1 MATR3 RPS15 TMEM70 RPL35A SURF4 ARMCX3 RPLP2 TKT RABGGTB TXLNG IDH2 SNRPD2 TRIM28 GABARAPL2 SEC63 ALDH18A1 SUGP2 SKIC3 TBC1D17 RAC1 SFXN1 SLC4A2 U2SURP LUZP1 RPS8 LARS2 MEPCE NQO1 REEP5 RAB18 HDGF SYNM SREK1IP1 GSPT1 KRT16 UBE3A SMARCD2 CHLSN FKBP4 FOXK1 PAF1 CCAR1 ATP6V1B2 GOLGA2 SMC2 MCM7 RECQL MTCH2 RRP7A HSPB1 CPSF7 NAA10 NCBP1 WARS1 RPL4 PPP1R9B NUDT21 RAP1A POLD3 AHCTF1 MYOF MDH2 DNMBP HSD17B4 AURKB HYOU1 YME1L1 RACGAP1 GOT2 DIDO1 DIMT1 EEF1D ATP5MG ERGIC1 OPTN SUCLA2 GOSR2 KRT7 CBX8 AP1G1 ZC3H14 STAT5A SF3B1 UBE2NL NEXN KRT80 CDC42EP1 RFC4 KPNA6 EIF3L LSM12 EMD CCT4 TUBA1B NUP54 FRG1 LAMC1 RPL15 GRID1 PHF6 FANCE MCU FASTKD4 BOD1L1 LGALS1 NOC3L RICTOR TAGLN2 EDC4 VDAC3 LRRFIP1 TFB2M GATAD2A UQCRC2 CKAP5 ZC3H15 XPO1 SETDB2 EEF1G PPFIA1 THOP1 ACP1 RPL7 MAP7 ANXA1 DDX1 RBM12 SCFD1 ARPC2 PSME2 AFAP1 SLC25A4 UMPS PFN2 TMOD3 FMR1 IMPDH2 PRPF6 ACTN1 PSMD14 ENO1 VAPA MTHFD1L CDKL5 ZNF638 RAB6A DPM1 RABL3 EIF4B H2AZ2 SLC16A1 FBXO30 UBE2S RPL37A POLR1C TTC1 PABPC1 CAPN2 MRPS2 ARMCX2 MAP3K7 LMNA BASP1 NOP56 ARMC10 PLOD1 DLD RUVBL1 NDUFA10 EXOSC7 ROCK1 SEC31A FASN SLC7A1 NUP85 TMEM11 SSRP1 RAB3GAP2 ERCC6L RBM39 RPL12 CSDE1 RAB1A RBM4 CMIP AGPS TRAF7 C1QBP LRCH3 EWSR1 USP15 RPS24 ARF4 ILF2 FNBP1 WNK1 MYH10 ATP5F1C PUF60 EPPK1 PPIB NOL10 SLC25A24 ETF1 LBR SMU1 WAC ATP2A2 NUP88 NXF1 EIF3A HCCS VPS37A LUC7L3 RPL17 MYO1C VBP1 OPA1 SFPQ AP1AR IMPDH1 PCBP1 RAB35 RAB12 HCFC1 ITCH YWHAQ KPNA1 ATP5MC2 ANXA11 NFKB2 BAG3 DHX33 CLIC1 RCN1 KEAP1 RAD23B MRPL30 MDN1 DDX47 HNRNPM TK1 EIF2AK2 TIMM23 RPL38 CTNND1 PRKN SHCBP1 MRPL12 PYGL RPS4X HEATR1 HNRNPA3 PSMA2 UFL1 BAZ1B RPS12 HSDL2 DARS2 PDE3A RAB24 DBNL MYO1E FLNB DDX28 DNAJB6 TBC1D4 UBE2M SMN1 NDUFA13 DIAPH1 KIF2A TPI1 CDIPT PBRM1 SDHA PPFIBP1 EIF4G1 CDK1 MTHFD1 CDK5RAP2 ARL2 CCNB1 TP53BP1 HNRNPUL2 KLHL13 KRT8 BMS1 SCD CSTF3 TPR RBMX MAPRE2 CBX6 MRM3 PNN TMCO1 RAB5C SCAMP3 RBFOX2 HDLBP EIF3B XRN2 MIA2 SH3GLB1 LMAN2 HPRT1 RPSA RPS2 CPNE3 DNAJB1 UTP11 ERBB2 OLA1 CHORDC1 RPL10A ERP29 VPS4B BZW1 PAICS PRDX6 GPRIN1 MRPS22 MTPN ARMC6 KRT9 SDHB EPRS1 PMPCB RPS27A HNRNPA1 CTNNB1 HM13 AIMP1 WDR18 HMGCS1 TCOF1 DBT MAGEA1 SYNCRIP FDPS ITPRID2 RAE1 CAP1 PFDN2 WDCP ATP6V0D1 RPL28 EIF1AX PARD3 AOAH MCM3 DYNC1H1 PRDX4 NACC1 ETFA ACTL6A GIPC1 RPL36 NUP153 CDKN2A STT3B PRPF40A ATAD3B ATG2A ANKRD17 HK2 CDK6 PRKCSH EIF5 PYCR1 TUBGCP3 CEP170 COXFA4 LARP4B CDC42 TUSC3 ZCCHC17 SNRNP200 SPTLC1 PCCB NT5DC2 CEP55 NEK6 IDI1 HSPA4 RRM1 MCM6 PSMC5 HSPH1 YWHAH PRKACB NIPSNAP2 FLNA DNAJC13 MTOR NUP214 CNP GOLGA3 CHD4 POLR2H GNL2 ANAPC1 DDX21 ARFGAP3 ARHGEF2 ITPR1 GTF3C4 HNRNPK TBCB TSG101 RPL8 IPO5 EIF3H SLC1A5 CHERP GOLGA4 PUM1 ZC3H18 DDX23 HNRNPU DSP AHNAK PRKACA PTPN2 SAFB2 MGST3 PPP6C RAB7A CKB NUP133 CDC27 RPL26 RBM42 RESF1 CROCC NUP205 KPNA2 NEK9 CLASP1 PPP6R3 PDAP1 ELOC NPM1 PABPC4 SH3GL1 STUB1 EIF4E NRAS COPB2 NOL6 PSMB2 AGTRAP TAB1 TNPO1 GALNT2 LRPPRC RPL27A NBR1 SS18 ILF3 SERBP1 RAB21 RRP12 MSL1 CLPTM1 DKC1 CARM1 RCC1 CDC5L RBM14 RPL30 PRKAR2A HNRNPAB PYCR2 MIEF1 PKN2 YES1 GNAI1 LSG1 IMMT SEC23B CLNS1A AURKAIP1 RDH11 STX5 ERGIC2 SRRM1 H2AC7 DBN1 COPS3 CALR DNAJA2 CBX4 TM9SF3 RBM3 ACTR2 PFKM LGALS3 AHCYL2 SEC22B PRKAG1 NCLN DDX5 SRSF10 CAPZA1 FNDC3A MYL6 SACK1D LRPAP1 MPDZ TNIK BNIP1 SBNO1 CFL1 FARSA KIF4A PSMB4 MRPL54 THOC2 SPDL1 FLII CBX3 PDCD11 BUB1B RDX RNH1 NPR3 KIF20A NR3C1 CAPNS1 EPB41L2 LIMA1 XPOT SEC23A RAB11FIP1 FKBP8 MRPS16 PIK3C2A PRDX1 DNMT1 SMARCA1 SPECC1 CEP78 STAT1 REEP4 EIF5A RPL21 AP3B1 PAPSS2 ATL3 PDIA6 MYO6 HNRNPUL1 HNRNPA2B1 PRRC2A HTATSF1 RHEB KIAA1671 NOL12 RPL34 ATP1A1 NMD3 GNL3 GCDH C1orf35 PPP2R1A KNL1 NUCLEOLIN PDCD6IP PIK3C3 CCT3 MRTO4 PDHB SART1 KTN1 CLASP2 SLC37A4 ZC3H11A ACADM TRIM32 PHGDH SCAMP1 KPNA4 MRPL16 ARL8B EEF1A2 TCF25 TNRC6B FH TMX1 SAR1A EMC1 NOTCH2 CAT GOPC GID8 EIF2S2 PRPF19 ATP11A PTGES2 USP47 PRKAA1 BCKDHB TXNDC5 CLU STK26 PTBP3 SAFB PRKAR1A WIPI2 RPL7A UBQLN1 SCAF11 DAP3 MCC DDX56 KCTD3 RPS17 DHX9 TOMM20 IGF2BP1 RPL37 DPYSL2 ALDOA SNRNP70 DDX19B PIP5K1A PSME1 ANKHD1 MYPN CSE1L ASNS ATXN2 PPP6R1 HSPE1 PSMC4 KIF22 HSPA1A ADAM15 RPL19 ATG2B SRSF11 TSPO ZSWIM8 NENF LUC7L2 AKAP8 CDK2 PSMD12 GNB1 CUL4A RPAP2 AKAP8L RAI14 EIF3D YTHDF3 KIF11 LARS1 HIBCH BAG5 ERLIN2 SLC29A1 MTCL1 FIBP UTP14A AHCY PSMA3 CELF1 PACSIN3 STIP1 USP9X CBS NSF EIF3J SPECC1L RHOT2 PLA2G4A VPS37B RPL14 ROBO1 PRKCI MAPK1 RAB8A ABI1 MARK2 TUBB3 DNAJC11 MRPL3 GSTM3 CAPZA2 USP14 SRPRB DDIT4 SYAP1 GTPBP6 USP19 MYL12B SERPINH1 GANAB CS BAG4 SLC16A3 RPS23 CSRP1 PARK7 MARK3 ATP13A1 UHRF1 ZFC3H1 HNRNPLL COL4A1 RTCB U2AF1 PDHX DYNLL2 UTP4 BUB3 S100A6 AP2A1 NKRF RBBP7 RAB5B YARS1 FIS1 LARP1 PCID2 TARS2 PLD3 LRRC47 G6PD TUBB4A OXCT1 DCTN2 EIF4G2 NUFIP2 H1-4 SLIRP CANX NRBP1 CSTB IARS2 SEC24D SLC38A1 FOXRED2 ODR4 PDHA1 PES1 UTP20 DDOST RRBP1 POLRMT RPL22 RAF1 AHSA1 ERP44 MRPL4 DSG2 GNAI3 GIGYF2 ATAD1 TFRC PDLIM7 CORO1B SRP68 CLTC GDI2 TFB1M PTGS2 CHEK1 NCAPD2 SNAP23 GEMIN5 H1-5 CLIP1 TCERG1 NUDC ZFYVE1 AKAP12 DHX29 ERBIN TPM4 GTSE1 SCAMP4 EIF6 DNAJA3 DDX39A SPTAN1 RPS14 PHB1 ACOT9 GPX8 PPA1 TNIP1 RPS20 ATP5F1A RPL36AL RPS9 DDX18 NUMA1 TSFM MTHFD2 KIF15 TMEM209 STT3A DDX10 YWHAE GLRX3 CYB5R3 EHBP1 CCT5 ANKLE2 HSDL1 NSUN2 ACTA2 PXDN RPS18 NPEPPS RIPK1 ATXN10 CNTNAP1 ADI1 DRG1 RPL6 RABEP2 H1-2 RSL1D1 COPA ARF5 UNC45A DOCK7 ILK CAD TRIM25 ZC3HAV1 NOB1 GET3 PTGES3 IPO7 HLA-A HSP90B1 TNS3 SENP1 GALK1 P4HA1 UBAP1 NCAPG TPM1 RCC2 TAX1BP1 VIM HNRNPH1 GABARAPL1 WDR1 NOP16 TUBB NDUFB5 RPS7 RPL18 SLC25A22 TCP1 MCCC1 CYFIP1 SRSF1 MCL1 IARS1 PCMT1 MRPS30 MARK1 NDUFB10 ABCD1 ACSL3 PIP4K2C POR PTPN11 TARDBP GJA1 WDR3 TIMM50 TRMT10C CISD1 MAP7D3 ASPM TOP2B SRP72 KANK2 POM121 AKAP9 HK1 YWHAB ERH CALM1 ASCC3 SEC13 TPX2 COA7 RPS6KA3 TPM3 NUP107 RAB14 CPSF6 TRIP12 RPL10 DYNLL1 ELAVL1 PGD ANLN EIF4H ROCK2 YBX1 NCKAP1 PCNA TRABD SBDS CDK4 IDH3B TMC1 PPIA GTF3C3 HNRNPA0 MICU1 PANK4 AMPD2 HDAC2 SF3A2 SNRPA EXOSC2 RPL27 ATAD3A EFHD2 TMEM33 DDX54 MAP4 HARS1 KIF23 USP36 RPL11 NUP210 COPS8 GPD2 MCM4 KANK4 SEC16A GAPVD1 RTN3 PFDN4 NFS1 TFG ADH5 PFN1 UBE2A PELO IGF2BP3 BAZ1A PIGT PGAM5 CENPF RAN PRPF31 CCDC6 PPM1G CTPS1 TRIP4 SMARCA5 ERF LMAN1 UQCRC1 CDC73 RFC2 GEMIN4 LEMD3 SART3 CEBPB OCIAD1 SLC27A4 HDAC1 TMED10 SMC3 KRT6C KIFBP LPP TXLNA PCGF2 FDFT1 PSMD6 GNAS SGTA PICALM STOM ADD1 PAIP1 LMNB1 KPNB1 GART SON RARS1 ETFB METAP1 SRP14 ADO RP9 SCYL1 PSMC1 LYN PPME1 RPL13 CALU STAT3 EEF2 SNAP29 AQR TUBA4A SNW1 CCT7 AKAP1 PRKCD HSPB8 RPLP0 PEG10 TTK WDR62 NNT CRNKL1 MYH11 ALB NONO NOP58 CTTNBP2NL TRMT1L POLR2B THRAP3 G3BP1 HSPA5 MAT2A RTRAF KIF2C ABCF2 NDUFS3 KHNYN PRRC1 TMEM160 RPL32 RPL7L1 CLTB AIFM2 LRRC59 TSLIG3A RPL35 CLPX NUP50 SLC2A1 VDAC2 NDUFB4 SRRT PFKL AP2B1 DSTN DNM1L ACLY PSMC6 YTHDC2 TRAFD1 SCARB1 UBA1 RHOG AP2M1 OXA1L POLA1 RPL13A MSH6 SLC38A2 ANXA2 UBR4 ATG3 MRPL19 TTLL12 APRT DARS1 RPL3 MAP2K2 SNRPD3 PSMD5 RELA MRPS7 ANXA7 RPS25 PNO1 DCTN1 SF3A1 ECHS1 SF3A3 DDX39B FHL1 TOE1 MOCOS PAFAH1B2 MYO19 ZYX DDX6 LANCL1 CNN3 LASP1 TUBB4B SQSTM1 AK2 WASF2 DDB1 GBF1 NUP155 SEC24C MAP2K1 PACSIN2 CTNNA1 VIPAS39 RAD54B MISP RFC5 MTX1 TCF12 CHAMP1 ADPGK MFN2 ARPC5 ACACA RBM27 AURKA KRT17 TIAL1 ATP6V1H ESYT1 PDIA4 GNAO1 STAM EFTUD2 PDIA3 CCPG1 UPF1 KRT18 MPRIP ADNP GPS1 RPS15A SMCHD1 TAB2 PRMT5 S100A11 SRSF3 YLPM1 TARS1 DHX36 FUBP1 HSPA9 KHDRBS1 RNF5 RALA MARCKSL1 FXR2 MARCKS SNRNP40 PKP3 CLINT1 EIF3G RPL29 PALLD RANGAP1 KHSRP SNRPF SLC25A5 RPS6 HUWE1 PRDX2 KRT5 OXSR1 PCCA ECH1 ALDOC EIF3E SPCS2 ESD TUBGCP4 BUB1 GLUD1 SEC23IP GOLGB1 RNPS1 UBE2L3 SHTN1 MTG2 BCAP31 EXOSC9 GFPT1 CDC42BPA MYO1B

Column: aay4624_Dataset_S5.xlsx-UbL_gene_summary_AO_3_5h-id; aay4624_Dataset_S5.xlsx-UbL_gene_summary_AO_16h-id; aay4624_Dataset_S5.xlsx-UB_Like_KO_sgRNAs-Gene_Symbol
Caption: Dataset S5
Genes (846): CHFR USP9Y MARK4 FBXO40 WDR5B ASB13 DCUN1D1 FBXO38 KDM2A RNF32 UBE2K KLHL31 TRIM11 FBXL17 USP14 UBE2O HERC3 BAG6 PCGF2 PRKN CDC16 RNF43 USP4 KBTBD7 TRIM5 UBE2B FBXL20 AIRE TRIM22 TRIM10 ZBTB39 PEX12 NSD1 UBE2V1 CUL1 RNF167 MGRN1 BRD1 FBXO2 FBXO24 UBE2D3 BRIP1 BTBD6 HECTD1 LATS1 SQSTM1 UBE2I LNX1 CBL LIF CBLC USP49 KLHL32 PEX2 EIF3E MNAT1 UBE2M NEDD8 UBXN6 FBXO32 RAI1 TRIM46 BRPF3 HIC2 RNF126 PHF12 SMU1 KLHL12 RNF19A NUP43 MYSM1 UBE2L6 RNF185 MARK3 LZTR1 DCUN1D4 UBA2 WWP1 BAZ1A UBE4B UBC TRIM45 MTF2 PEX10 TRIM39 PHF8 ASB8 WSB1 TRIM65 PDZRN3 TRIM15 DCUN1D2 RNF168 GMCL1 HDAC6 ZNRF1 RNF17 SENP5 SMURF1 TRIM13 FBXW11 TRIM52 KLHL13 SPOPL MYLIP TLE1 FBXO39 NFX1 TRAF5 KLHL3 TNFAIP3 TAB3 WSB2 ZBTB7C UBE2T ZBTB44 ATRX UBE3B WDR5 ASB3 UBE2QL1 SKIC8 LNX2 KCTD6 RAB40AL RNF40 DIDO1 TRIM26 POC1B RNF122 TRIM25 ASB10 IL6 FBXO9 TRIM55 KBTBD2 RBCK1 TRIP12 CISH KLHL14 ANKIB1 NSD2 RNF13 ZBTB3 USP10 SIAH2 ASB7 FBXO28 CBLB KLHL8 KBTBD3 PSMD7 RNF141 ASB15 SYVN1 CUL9 LTN1 UIMC1 SKP2 KLHL2 PHF7 SOCS6 DCAF8 WWP2 WDR76 FBXO44 UNKL HACE1 COPS4 RNF139 ZBTB34 DDB2 RNF125 MUL1 TRIM4 ASB4 UBE2H NHLRC1 RNF10 TSPAN17 TRAF3 UCHL5 EIF3D ERCC8 USP26 KLHL15 UBE2D1 CDC27 RNF2 COP1 PAN2 ATXN3 HECW1 TRIM8 UBXN11 PSMD2 KLHL36 RNF114 KAT6A RHOBTB1 TNK2 LONRF1 RBBP6 NEDD4 SF3A1 TRAF2 FBXO7 PWP1 HERC4 COPS6 STAMBPL1 SUMO3 EIF3F ATG12 SP110 ANAPC1 SH3RF1 ZBTB2 FBXL7 FBXO34 RNF44 KLHL10 FBXW7 RBBP7 UBR7 ANKRD13D MKRN2 FBXO43 ZBTB17 FBXO8 NLE1 EIF3A RNF112 EIF3J TOLLIP FBXO41 RNF144B BTBD9 FBXO6 UBE4A DCAF11 RHOBTB2 ASB2 ZNF225 KLHL23 TRAF6 UBR4 BECN1 KLHL18 IRF9 BRWD1 VPS13D KLHL25 WDR59 NSD3 USP32 KLHL22 CUL4B PHF20 UBE2Q1 HGS FBXW9 ANAPC7 SPSB4 CRBN SUMO2 ZRANB1 EPS15 UBR1 COPS2 ANAPC4 CDC26 NUB1 PHF14 KCTD11 UBE2S SENP2 ABTB2 USP53 USP24 CUL4A TCF20 BPTF USP43 PHF2 CUL2 SENP7 ZMYND11 SLX4 KLHL4 BIRC2 NACC1 DCAF13 ANAPC10 USP45 KCTD7 CCNF USP50 FANCL ZBTB4 ASPSCR1 ANKFY1 JOSD1 UBXN2A IL10RA FBXO33 KBTBD8 PAFAH1B1 UBE2G1 RFPL2 RNF123 ASB17 SOCS4 CUL3 OTUD4 RNF220 FBXL4 RNF113B TRIM28 FBXO36 KCTD17 UBE2J2 PSMD4 HUWE1 UBA1 MEX3B RNF113A AMBRA1 VPS8 FBXO5 KDM2B ARIH1 PCGF6 KCTD10 PSMD14 BTBD2 MYNN BMI1 RNF7 USP1 EIF3G UBE2R2 FBXO27 RNF169 ANAPC11 ZBTB10 SOCS7 UBE2Z UBQLN2 PRPF19 UBAC2 CUL7 TRIM17 EPN2 RNF19B ZBTB46 MLLT6 UBE2D2 FBXO21 RSPRY1 FBXW10 DCAF6 USP25 ASB16 UBXN10 UBQLN4 ZBTB11 KCTD9 USP33 RNF144A ZBTB49 STAMBP CXXC1 FBXO42 MIB2 KDM5B SIK1 SOCS5 FBXO4 SHKBP1 BRAP UBE2V2 FBXL15 BARD1 USP19 NAE1 ZBTB1 UBE2F UHRF2 ZBTB24 KCTD12 RNF149 ATG10 ASB5 KDM7A SOCS1 ASB9 SMURF2 JADE3 TRIM23 RNF103 BACH2 FBXW5 UBA5 UBA3 TRIM31 RNF38 EIF6 EPN1 COPS8 CCNB1IP1 RNF217 USP51 USP12 TBC1D1 RNF121 RNF157 UBQLN3 TRIM56 VCPIP1 MPND RNF146 PHIP LONRF3 TRIM33 UFC1 TRAF7 RBBP5 USP35 RNF31 TRIM41 PJA1 USP37 ZBTB48 KLHL21 UBE2D4 BIRC3 KCTD18 SPSB2 USP8 UBE2E2 VPS41 RLIM OTUB2 RNF214 ATXN3L RNF14 DPF2 FBXL3 FBXL2 USP30 NEURL1 TRIM35 STAM2 OTUB1 TRIM32 CBLL1 USP44 CBLL2 TRIM68 USP21 CORO6 UCHL1 UBAP2 ZBTB7B DEPDC1B UBAP2L DCAF4 DCAF10 USP22 HERC1 FBH1 NEURL1B RNF130 KLHL29 LRSAM1 COPS5 GPS1 RNF5 SANBR USP11 EIF3H USP13 RNF152 PSMD1 FBXO22 FBXL16 UBL7 GNB2 BTBD3 PARP11 EPN3 KEAP1 SPSB3 TLE3 RNF182 BRCA1 NEDD4L FBXO25 RNF11 HECTD2 MARK1 SENP6 BAZ1B TTC3 RNF180 KLHL27 IBTK ATXN1L TRIM48 RING1 PHRF1 RNF20 TRIM3 TRIM34 RCBTB1 SNRNP40 ZBTB22 WDR26 KDM5C CDC20 BTBD7 RNF111 TLE2 FAF1 DTX4 PARP10 CIAO1 DCAF12 UNK RBBP4 CGRRF1 USP34 UBE2Q2 RAD18 USP54 UBXN4 UBR3 SIAH1 ASH1L RNF183 KATNB1 TRIM62 FBXL14 KAT6B RNF133 SCLY ZBTB16 SUMO1 HECW2 ZFPL1 MID1 RAD23B TAB2 UBE3C PHF21A RNF181 WDTC1 RBX1 RNF150 OTUD6A ABTB3 G2E3 UBE2G2 SHPRH RAD23A KLHL24 USP29 ZNRF3 TRAIP TRIM47 TRIM54 RCBTB2 TRIM24 RNF216 KBTBD11 JADE2 USP36 RNF138 CSN3 TRIM9 UBE2E3 USP9X DZIP3 ATG3 TRIM37 SENP8 FBXO3 UBE2NL SP100 CNOT4 STUB1 WDR12 ZNRF2 RAB40B USP7 PHF3 TIPARP TAF1D TOR1AIP2 KLHL5 ATG16L1 ASB11 RNF26 BTRC UBAC1 DCAF17 KLHL28 YOD1 EIF3C BRPF1 KLHL34 KLHL7 TRIM2 TULP4 RCHY1 RNF6 UBXN1 UBA7 KLHL11 RNF145 FBXO17 USP40 DCAF5 KLHL9 ASB12 ARIH2 FBXL6 MAP1LC3B NSFL1C DTX3L PHF1 CUEDC1 TRIM42 ZBTB32 OTUD1 RHOBTB3 AMFR JOSD2 BIRC6 SOCS2 ITCH ZBTB40 ZBTB8A RC3H2 DCUN1D3 RNF115 DNAJB2 CHD4 SH3RF2 UCHL3 USP5 DET1 ZBTB5 ENC1 WDR53 USP42 UBE2A ZBTB7A KLHL1 ZMYND10 DTX2 ZFAND4 HIC1 SP140 PML ZBTB37 ANAPC5 EIF3K HERC6 FBXL13 OTUD6B USP15 TDRD3 USP20 RNF166 ZMYND8 USP46 CCIN RNF41 USPL1 MDM4 RNF128 HECTD3 USP18 CSN2 TRIM36 USP48 UBQLN1 ZBTB41 UBE2U CAND1 MKRN3 MIB1 MED20 PHF19 FBXO11 KLHL17 HSF4 PRPF8 UBE2E1 RNF213 NACC2 JADE1 ZSWIM2 SAE1 ZBTB35 DCST1 HERC2 MKRN1 EED OTUD7A ZBTB45 MARK2 KLHL26 EIF3B KCTD13 ANKRD13A UBE2N RNF25 ANAPC2 RFWD3 GZF1 UBOX5 ODF2 UBE2J1 FBXL5 KLHL20 DDB1 MAP3K1 UBR2 PARP9 FBXO30 UBASH3B SYTL4 BCL6 ZBTB20 KCTD3 FBXL12 TRIM27 USP2 DDA1 SYNGAP1 MOCS3 FBXW8 HERC5 RFPL1 KCTD16 ASB6 ATG5 MDM2 BAZ2A KLHL33 ASB14 UBXN7 TOPORS SOCS3 ZFAND2B UBE2L3 GAN KCTD5 DCUN1D5 FBXW2 RNF34 FBXO46 UBE3A BAZ2B RSF1 OTUD5 DCAF16 OTUD7B BAP1 USP38 DTX1 UBR5 RFFL HLTF TRIM63 ZBTB33 KDM4B CDC23 SPSB1 TRIM67 STAM XIAP TNRC6C BTBD1 COPS3 TRIM7 ATG7 CUL5 UBE2W ASCC2 PARP14 USP6 VHL UBASH3A FBXL18 RAG1 ZNRF4 SPOP PJA2 COPS7B FBXO16 RNF24 RNF186 USP6NL FBXO15 RAB40A RNF135 USP47 SENP1 MRPL49 PCGF3 FBXL19 UBA6 USP17L2 UBE2C USP3 EIF3I RAPSN NDUFC2 USP28 CYLD LATS2 RNF170 DDI2 KDM4C MID2 IVNS1ABP EPOR GRWD1 PCGF1 PEBP4 FBXO10 PATZ1 ZBTB25 COPS7A BIRC7 RNF8 USP39 CDC34 MLLT10 TRPC4AP RFPL3 ZBTB47

Column: aay4624_Dataset_S5.xlsx-Mitochondria_AO_3_5h-id; aay4624_Dataset_S5.xlsx-Mitochondria_AO_16h-id; aay4624_Dataset_S5.xlsx-Mitochondria_KO_sgRNAs-Gene_Symbol
Caption: Dataset S5
Genes (1089): MRPL20 MRPL33 ACAD10 PTCD3 SLC25A31 SLC3A2 HAGH PEX11B SLC25A24 HINT2 GATM ACTB PITRM1 COQ10A RPS15A MAT2B DCAKD SFXN2 PDSS2 VAMP5 COX15 MRPL50 COX4I1 RPL34 ACLY SLC25A25 CROT COX18 L2HGDH MRPS25 HSP90B1 SLC25A26 NDUFA13 NUDT19 HSP90AB1 CPS1 MRPL1 PLEC TSHZ3 FOXRED1 LMNA HMGA1 SLC25A44 CARD19 ABHD11 CRAT COQ8B GNAI2 ACACA ACTN4 VAPB RAB10 DDX28 PPM1K MIX23 MRPL44 FASN LRPPRC TRIAP1 PDHA1 MRPS33 NDUFS3 MTG1 GLYCTK PRSS35 FASTK NRDC YME1L1 CKAP4 SNPH ATP5MC3 CCT7 RTN4 CA5B RFK TJP1 NME1 MUTYH ME3 NDUFA10 MRPL21 TOMM34 TIMM50 CPT1A THEM5 ALDH6A1 TATDN3 ACAT2 CHCHD4 ALAS2 OTC ERLIN1 LYPLAL1 HK2 RAB4B HMGCL MRPS30 IDH3A HAO2 PTPN1 HSPE1 NAGS TEFM CLPB IREB2 APEX2 RAB35 HDDC2 DLD CA5A COX8C LACTB2 PGRMC1 BCAP31 SCO1 SFXN5 NEU4 ATP5PF POLG2 PARK7 MCEE FDXR MRPL40 PPOX FDPS ACO1 ME1 ARG2 LYRM7 DHRS1 SPTLC2 SCCPDH PLPBP PRDX6 CYP24A1 AKAP10 CYP11B2 COX6B1 RPS3 ECHS1 MRPS18B SLC38A2 AMACR SLC16A3 COX5A MRPL22 SLMAP SLC25A16 RILP ZYX HADHB BCAT1 GRSF1 HADH STRN3 NDUFS5 MTRES1 TMEM65 RPL27 OPA3 HSDL1 ETFA RPS23 SLC25A37 VAMP8 RAB18 NCOA4 ACSL1 DLST BAX POLG PDK1 SLC25A35 RPN1 ALDH5A1 MCCC2 PGAM2 GCDH GLDC BSG ABHD10 MRPL3 HEMK1 KYNU MRPL28 FAM162A DHRS4 NDUFS1 RCC1L HK3 OGG1 CHCHD3 ISOC2 MTCH2 CANX AGK FHIT NDUFC2 BCL2L13 ECSIT ACOT2 SCP2 CPOX GRPEL2 UQCR10 TMTC1 NDUFB1 METTL15 ABCF2 RAB8A TRMU MICOS13 HCCS MRPL58 RPLP2 LDHA PISD MRPL14 SLC25A12 HAX1 LIPT1 TIMM13 LIAS ALDH18A1 GALC MRPL57 TOMM7 ABCD3 RPL13A SPTAN1 CHCHD2 TOP1MT AGXT2 NDUFB10 NUDT13 SLIRP SLC25A6 DGLUCY MACF1 HSP90AA1 SDHC MRPL17 LYRM4 MPV17 ACAA2 MRPL11 NDUFA1 NDUFAB1 COX10 MRPS31 MTHFD2L UQCRC2 NLN ACO2 ETHE1 GOLGB1 PDK3 HDHD3 ABCB10 GSR GNG12 MRPL23 TFAM GPD2 IVD MRPL38 RPN2 SURF1 MRPS28 LAP3 AGPAT5 GATD3 NLRX1 KARS1 AHNAK ISCU RPL6 MRPS15 GOLGA5 HTRA2 TAP1 MIPEP TRMT5 TK1 PAM16 MRPL24 HIGD1A COQ9 MTCH1 LASP1 DEPP1 C1QBP BOLA1 TSFM MECR TUFM NAXE PRODH2 MTHFS RHOA MTHFD2 ETFB SLC25A29 SLC25A46 PARL FSIP2 MYOF PNPT1 TRAP1 C6orf136 ABCC12 MRPL19 ABCD2 CLPX COX7A2 PTRH1 COX7C PPA2 ACADL HSD17B10 PYCR2 ACADSB UTRN GSTK1 TPM3 NUDT2 ATAD3A SHMT1 SIRT3 CKMT1A THEM4 HLA-A GFM2 YARS2 SDSL UQCRB NDUFB4 FASTKD2 ACSM3 NUCB1 SDHAF4 ECHDC3 IDH2 NDUFAF3 GTPBP3 ATP5F1B PRDX3 ACADS AMT NT5M DHX30 PDHA2 GCSH FARS2 PCCB MRPS35 TMEM14C DTD1 H1-0 HK1 POLRMT ASAH2 AASS ADCK2 P4HB TIMM17A IDH3B MTFR1 OAT NFXL1 MRPL43 TRIT1 SLC30A6 PGAM5 ACAT1 ABAT GMPPB REXO2 SUCLG1 PDP2 SOD2 MRPL51 COQ6 MRPL49 DAP3 MRRF TFB1M TMED4 GAPDH TIMM17B AUH SLC25A11 RHOT2 RAB5IF MTRF1L HIBADH LETM1 SPAST CYB5R3 RMND1 COX7B SDHA RTN4IP1 FTH1 AFG1L MRPL52 NDUFAF8 CYP11A1 AIFM2 ALDH4A1 MTIF3 GPX4 CCDC127 ACAD9 EFHD1 SDHD PINK1 EEFSEC DCXR ATP5MG PMPCB BCL2 MRPS18A CHDH SUPV3L1 OGDH CKMT2 NIPSNAP1 TMX1 DNAJC11 MAOA SLC25A3 PCCA PPIF SNAP29 NUCB2 COX7A1 NDUFB2 MMACHC ATP5F1E CLIC4 GK DLG1 FLNB MRPS23 MTPN METAP1D GLRX5 TOMM22 ACP6 PRDX5 ATPAF2 FH MTFMT PDP1 RPL13 EEF1A1 COQ2 ATPAF1 HMGCS2 ACYP2 CALR TOMM40L SDHAF3 NME4 DGUOK SLC25A19 SLC25A13 PHYHIPL FKBP2 SLC25A15 PNKD LYRM2 HSPA9 ATAD1 MRPS6 MTDH GANAB TRNT1 GOT2 RAB8B GTPBP8 MRPL12 AADAT RDH13 MTFP1 DRG2 OXNAD1 NDUFAF4 ALDH1L2 RNASEH1 MSRA CISD2 AS3MT PC RAP2C IMMT PPIA ANKRD26 UBB ISCA1 SLC2A1 COX11 PRDX2 COQ10B ACTN1 TXNRD2 COX4I2 CBR4 COX6A1 DLAT AP2A1 COXFA4L3 SLC25A40 COX6C ACSL4 EZR LSR FXN TOMM20 TMED2 EXOG MRPS21 IARS2 MTX2 CYP27B1 MTPAP ARMC1 MRPS7 TTN MRPL10 MDH1 PUSL1 AK4 ALDH3A2 CLTC NNT AGPS CTNNA2 AURKAIP1 ELAC2 NDUFAF1 HADHA GLS NUP210 GFM1 MRPL47 AK3 NDUFC1 HSDL2 PDIA4 VDAC2 UQCRFS1 NDUFB3 FAHD2B QRSL1 PRORP PRODH EHHADH BAD FASTKD4 GLUD1 SLC25A14 PANK2 HM13 ACADVL MAN1A1 ATP5ME SARS2 ABCD1 ETFDH GPAM PDIA3 CLTA PTGES2 MSRB2 PTRH2 ATP5MF KRT5 DTYMK ATIC NDUFAF2 UCP3 COMT CS NME2 ALDH7A1 NUBPL CYP11B1 SSBP1 ECI1 COX6A2 CYB5R1 RAB11A ERP29 CFL1 RPL24 TMED9 ABCB6 PARS2 MCCC1 HYOU1 RPL10A STOML2 ALAS1 UQCRH ABCC2 MCAT ALDH2 CLPP CYC1 LARS2 MRPS34 NFS1 CRY1 THG1L NARS1 MRPS27 TSPO MRPS17 SLC25A30 NDUFA2 FAHD1 RCN1 MRPS16 SFXN1 ATP1A1 GLS2 TIMM8A VDAC1 COX17 DMAC2L RSAD1 AKR7A2 PLP2 TDRKH TFB2M CKMT1B SLC25A27 RPL7A NDUFA6 DMGDH NDUFB7 MOBP ATP5PB PCMT1 PHB2 GPT2 BCKDHA NDUFS2 ALDH9A1 OPA1 COQ4 NIT1 AGMAT ATP5MC2 MRM3 SLC30A9 NDUFA5 RRBP1 SLC25A4 DHRS2 PHB1 STRN4 NDUFB5 RPS14 PDHB MTX1 SLC25A2 IMMP2L PPTC7 ACSM1 SLC25A34 MRPL53 NDUFV3 CPT2 GLRX2 PTS LDHD OXSM LETMD1 COQ5 WARS2 DAD1 GNA12 VDAC3 MRM1 NDUFA8 ODAD2 MRPS9 GATC SLC25A18 NDUFA7 AGR2 WFS1 DCD MMUT UCP2 HSPB7 GLIPR2 BLOC1S1 ANXA2 CTSB MRPS11 TIMM22 OCIAD1 HSPA5 GHITM SHMT2 PDK4 MTIF2 ACSS1 BCAT2 AIFM1 SLC25A43 EARS2 SPR ME2 ATP5F1D JUP PYCR1 RPL11 TIMM10 MRPL36 SLC25A36 DACT2 RAB11B ELN MTERF1 RAB1B MRPL42 HSPD1 FAHD2A NDUFB11 RAB3D MRPL18 PTCD2 P4HA1 NDUFA12 DUSP26 MPST PRDX1 DNAJC4 RPS25 MRPS26 COX8A SIRT5 MRPS12 ACOX3 UXS1 NDUFS4 SLC25A1 MFN1 ALDH1L1 APOOL AKAP1 CASP8 YWHAE MTHFD1L SPTBN1 RPUSD4 ECH1 ITGB1 AKR1A1 SPG7 FECH NQO1 DARS2 MRPL27 MRPL54 SERHL2 ATP2B1 DYNC1H1 PPIB COX6B2 AK2 NDUFB9 AARS2 NDUFB6 CHCHD10 CTPS2 MRPL55 HDHD5 MRPL2 PDHX SLC25A32 GNG5 TMEM11 MTO1 NDUFA3 RPL4 UQCRQ BCKDK TTC19 SQOR ACACB ALDH1B1 CMC1 DUT MAOB MFN2 CLYBL SUGCT LACTB SNTB2 OMA1 DNAJC19 TOMM5 MTRF1 PAK5 SLC25A23 KTN1 MRPL48 SLC25A42 H2AC11 PDPR NARS2 NDUFA11 NTHL1 LDHAL6B CPT1C TIMM23 MRPL32 NDUFV2 COX7A2L SFXN3 MTERF2 RPL19 SUOX GK2 ACAD11 NME1-NME2 RAB11FIP5 TK2 H1-4 CTNNB1 COMTD1 CYB5B CRLS1 BCS1L ATP5PD SUCLA2 FKBP8 MTERF3 GOLIM4 ALKBH7 DIABLO SLC1A5 HSD3B1 SLC16A1 KGD4 ACOT13 KIF1B TST CYCS DHODH GCAT ATP5IF1 AGXT ECI2 TFRC LDHB DDAH1 CHCHD6 MRPL37 LYRM1 PEBP1 PCK2 OXA1L HSD17B4 SLC25A33 HSCB UQCRC1 BID RPL10 AKAP12 PDK2 TUBA1B NIPSNAP2 IDE QDPR RIDA NDUFS7 BCKDHB CISD1 MRPS14 BPHL MTCP1 NT5C NIF3L1 TIMM44 MRPS22 SAMM50 CPT1B TRABD TRIOBP CCDC90B MRM2 MRPS18C MRPL15 MRPL34 ACOT9 ACAD8 HIBCH TIMM9 ATP5F1C COQ3 TCIRG1 PDSS1 GLYAT COXFA4 RPL23 TPM4 TMEM70 PMPCA FLNA ATP5MC1 DNAJC15 IDH1 TXNRD1 MFF BBOX1 MRPL39 UCP1 COQ8A TIMM8B DBT CTNND1 ITGA3 ABCA9 SLC25A28 RCN2 NDUFV1 HSPA1L MRPL13 FDX1 SLC25A21 OGDHL SLC12A2 PARP1 DNAJA3 SLC25A39 NFU1 LONP1 RPL35A DHTKD1 RPL36 PCBD2 ATAD3B SPRYD4 MAVS TAT BOLA3 ELOVL1 ELMOD2 ACADM DELE1 RARS1 GTPBP10 TMEM143 CYB5R2 ACP1 NPEPPS NIPSNAP3A GLRX GDAP1 GPD1 TLN1 NDUFS8 PTGFRN TMED10 ATP10D PHYH RPL30 PXMP2 YRDC GADD45GIP1 ATP1B3 TMPO RDH14 HIGD2A AFG3L2 XRCC6 TXN2 GATB ENDOG SARDH MMAB NIPSNAP3B TOP1 MRPS24 MRPS5 GFER NDUFS6 SND1 RPL7 GPX1 CHCHD1 SOD1 COQ7 IQCE TMEM160 NME6 MTHFD1 AIFM3 GRHPR UNG DHX29 RAB24 SLC25A20 PTGR3 SLC25A5 NDUFA9 OXCT1 MRPS10 STAR ATP5F1A CAVIN1 ATP5PO ADHFE1 FPGS CERK FIS1 OXR1 GUF1 ERLIN2 COX5B SLC25A10 VAMP1 TMEM126A ABCB8 FUNDC2 CYP27A1 HSD17B8 TOMM40 CHAT RPL8 SLC22A4 DSG2 GRPEL1 DECR1 TXN ITGA6 DDOST PGS1 CCDC51 MRPL16 MARS2 TOMM70 RPL12 MRPL46 ADSL MDH2 NME3 NDUFB8 SUCLG2 H4C1 PIGY IDH3G SLC25A22 BAK1 SECISBP2 MLYCD SFXN4 MRPL45 OSGEPL1 ADCK5 FAM3C MRPL4 ADCK1 ACSL5 LRRC59 CHCHD7 MRPS2 MRPL30 RAB32 FTMT SDHB BDH1 PACRG MRPL41 MRPL35 NUDT8 TACO1 ACAA1 MYO19 MRPL9 IDI1 RHOT1

Column: aay4624_Dataset_S5.xlsx-Autophagy_Trafficking_AO_16h-id; aay4624_Dataset_S5.xlsx-Autophagy_Trafficking_KO_sgRNAs-Gene_Symbol
Caption: Dataset S5
Genes (692): SNX4 GOLPH3 TBC1D30 SNX24 DENND1C TBC1D10C COMMD7 RAB5C RAB6A RNF8 MYO6 RAB9A SNF8 FBXW7 INPP5D WASHC4 RAB18 MON1A RUFY1 TBC1D24 PI4K2B SNX33 VPS54 TBC1D23 CYP7B1 RETREG1 RAB3D ATG2A RAB28 FLNA SNX3 VAPB SNX20 TTC8 RAB8B RAB11B TMED7 USP5 SNAPIN MAPT ZFYVE9 VPS39 AP3M1 DENND4C RUFY4 RAB3C PLA2G6 ATG9A PLEKHM1 COMMD1 EIF4G1 FXR2 BBS5 FYN RIN2 SNX32 VPS26C RNF34 RAB41 PPIP5K1 RIMS1 MFN2 RETREG2 IFT57 RUFY3 TRIM22 EVI5L RAB37 TSC2 RAG1 LRSAM1 BRCA1 RAB3GAP2 COMMD8 HTRA2 ARFGEF2 BBS1 BLOC1S4 MDM2 S100A10 ERBB2 REEP1 SQSTM1 ZFYVE27 GPER1 PEX13 RAB3IP RAB24 TRAF2 TRIM6 GDI2 SH3BP4 TBC1D3 OPTN RABGGTA ASAP1 WASHC2C ACAP2 WIPI2 ARHGAP17 TYRP1 TECPR2 STXBP5L VPS13B FGFR1 PEX3 RAB17 NCF4 SNX5 SNX8 RAB8A FGF2 CFTR SEC22B WASHC5 FKBP8 RAB33A PARL IFT20 TBC1D9 PEX5L CCDC93 TMED5 FGD2 STXBP5 GSK3B COPB1 RAB42 DDHD2 TMED1 USP16 SH3GLB1 TM9SF1 RAB34 LLGL1 PIK3AP1 EVI5 ATG3 CD63 PIK3CD TRAPPC4 AP1S3 HPS6 MAP1LC3B COPG1 VPS51 STX18 TMED10 ZFYVE1 BICD1 ATG4C SEC23A ATP13A2 TBC1D9B RABL2B ALS2 WIPI1 TBC1D21 NSF VAPA ARL6IP1 TOR1A RAB21 PIK3R1 TBC1D17 SPART TRAPPC5 TMEM59 DNAJC19 NBR1 TBC1D25 RABGAP1L KIF1C UBE3A USP36 FYCO1 CAPZA2 ATG101 SNX11 IFT27 NEK1 RAB11A RAB43 RAB25 WDFY1 USP20 AP1G1 MOAP1 RGP1 TBC1D28 FGD3 PIKFYVE BLOC1S3 RABGEF1 TRAPPC6B DENND2B RAB5B RAB10 BECN1 ATP6AP1 SNX6 ANKFY1 DENND6B BCAS4 PSEN1 TBC1D5 WDFY3 SYTL5 MFN1 CHMP1A SBF1 WASHC1 TBC1D10B DENND2C EVA1B COMMD9 KIAA1549L SFN PNPLA6 ITPKC SNX2 STX8 EXOC8 TBC1D20 PTPN1 UBQLN1 BBS7 SIRT1 PTPN13 STX17 RAB39B BAG4 VPS41 LEP AGFG1 FGD1 BNIP3 AKT1 RPH3AL TRIM21 TBC1D2 RANBP2 TRAPPC2 AP3M2 AP3S1 TRAPPC6A RAB40C BBS9 RAB44 TRAF4 HK2 NHERF1 CAV1 BICD2 RNF43 CHMP2A HSPA8 RAC1 DNAJC5 HERC1 RAB14 KIF1A ERLIN2 ATG12 DTNBP1 TRIM23 RAB40AL GDI1 VPS29 PDK1 GIGYF2 PIK3R4 ULK1 SLC33A1 SPG11 USP13 TMED4 DAB2 TRIM39 RAB26 REP15 PARK7 VPS36 DNAJC13 ATG4A TBC1D26 FGD6 USP7 PIK3R2 EXOC1 RPTOR GOLGA2 IPPK EEA1 TRIM37 PRKN RINL RABEP2 RAB4B ANXA5 SNX21 KIF16B RAB22A CAPZB RAB2A DNM1 CFAP410 RAB32 SACK1A TBCK COMMD6 SPAST TBC1D22B AP3B2 BNIP3L PRKAA1 RBIS WBP11 GRTP1 RABEP1 TRAPPC3 PCLO RABIF BLOC1S1 RAB40A DNAJB2 CCDC136 WASHC3 GAB1 SKA1 TOMM20 STXBP2 RAB33B TBC1D13 TRAF6 RNF168 CHMP6 GBF1 RAB3B VPS35L KMT2A TMED9 DNM2 DENND1A HDAC6 RAB6C PTPN11 VPS25 AP2S1 TRIM41 SNX9 L1CAM SNX14 MYO5B TRAPPC9 TRAPPC2L BAG6 KRCC1 SNX10 RUFY2 FUNDC2 RAB7B DENND6A ACBD5 VPS26A FGD5 VPS33A C9orf43 USE1 MADD AP1S2 SGSM1 MYO5A NCF1 S100A9 INSR TRAF3 CHML PPARGC1A TBC1D8B CHM SREBF2 SNX17 VPS53 ZFYVE26 SNX7 USP33 RAB9B SYTL2 CHMP3 VPS4B UNC119 ATG4B FBXO7 RABL3 RNF11 VPS28 UBQLN4 ITGB1 RTN2 RHOBTB3 TOMM70 RAB6B RIN3 SREBF1 RNF185 AP4M1 PDGFRB RNF40 ARHGAP32 RNF111 ATM ATG9B TBC1D10A ERC1 RAB12 TBC1D31 WDR45B PIK3C2A SPIRE2 TRIM25 RAB7A ZFYVE28 SNX30 ATL1 RAB3IL1 TRAPPC10 RAB30 EGFR ALS2CL NDRG1 PML PIK3C3 WDR45 AGAP2 RAB27B SNX25 VPS45 RAB27A GOLGA5 TBC1D12 BICDL1 SYNJ1 VTI1A EHD1 RAB29 RCHY1 FA2H TBC1D32 PIK3C2B SYCE3 TAX1BP1 AKT2 SBF2 GABARAPL2 TBC1D3G PI4K2A RABGGTB VPS26B SACS PTEN RILP TBC1D19 ARHGAP33 HPS5 HAP1 AP3S2 RASEF TSNAX USP6 MYRIP HPS3 TRIM5 VPS33B SNX18 RAB11FIP1 EHD3 RAB39A TBC1D15 DENND1B MUL1 TBK1 FGD4 TBC1D14 GRB2 DDHD1 PDK4 VPS13C BAG3 DENND4B GBA1 CORO6 RAB15 TBC1D22A TRIM13 CISD2 RAB38 SNX31 RNF41 FGF10 TRIM33 SIRT2 ARF6 KDM2A RIMS2 HGS ATG16L2 MAP1LC3A TMED3 STXBP1 PIK3CG BAG5 SGSM3 SNX19 SNX16 DCTN2 TRIM27 TBC1D1 COMMD5 SPG7 AP1AR KMT2D USP6NL WNT5A UVRAG EHD4 STX6 BBS2 RHOA ATG5 SNX15 VAMP2 GDAP1 ATG10 GAPVD1 RGL2 TBC1D7 TBC1D2B CALCOCO2 PIK3R3 VPS18 FGF8 AP2M1 RAB1B SPG21 RAB31 SIAH2 TBC1D16 SNX29 COMMD3 UCHL1 RPS6KA3 PREX2 ATP8A2 COMMD10 C1QBP ATG2B MYLK SH3PXD2A ZFYVE16 TRAPPC1 KXD1 AMBRA1 HPS4 VPS11 SGSM2 DENND5A RAB3A ULK2 SH3PXD2B SNX12 DNAJC6 CAPZA1 RAB11FIP3 MTOR MICALL1 DAB2IP RAB13 ATG7 ZFYVE19 AP3B1 KIF13A PIK3CA CCDC22 RB1CC1 PPCDC VPS16 VPS35 C9orf72 TRIM63 TSPO CUL4A TECPR1 AP2B1 DENND4A TBC1D4 VPS13A GCC2 NEK2 RAB36 LRRK2 RAPGEF4 ERLIN1 WDFY2 PIK3CB MECOM MAP1LC3C VPS4A BLOC1S2 FKBP15 B4GALNT1 CHMP5 BSCL2 PINK1 ZFYVE21 PIK3IP1 RHOD PI4KB NIPA1 VPS52 WDFY4 MLPH ATG16L1 ZFPL1 DENND5B HSPD1 RABL2A PDE6D VPS8 ATG4D GABARAPL1 CISD1 SNX1 IFT88 DENND2A SNX27 AP3D1 STK11 RACGAP1 TOMM40 TSG101 PPARG RPS6KA1 GABARAP RETREG3 RAB11FIP5 UBQLN2 SDCBP GOLIM4 USP30 PLEKHF2 OCRL SNX22 RABGAP1 AGAP1 ATG13 RNF213 ANKRD27 COMMD4 RAB5A BLOC1S5 SNCA EVA1A RAB2B RAB23 PRKAA2 RAB20 SNX13 EHD2 SYTL4 INPPL1 DNAJB6 RAB19 TMEM74 ATG14 ATP7A GOPC PDPK1 BLOC1S6 TBC1D8 VAMP8 HIF1A COMMD2 CCDC50 RUSC2 USP8 RAB35 CPLANE2 PLK1 FUNDC1 RAB1A DENND2D
